Paper: PMC7181788
Source: Rummagene, which extracts columns of genes from supplementary tables. Genes are given as human symbols even where the study used another organism, and not in the table's order.

Column: 41419_2020_2483_MOESM12_ESM.xlsx-Table_S1-Unnamed_0
Caption: caused a dramatic change in gene expression in HUVEC (Figs. 2a, S2A, Supplementary Table **S1**)  Table S1
Genes (1660): A4GALT, ABCA5, ABCB6, ABCB9, ABCC2, ABCF1, ABCG1, ABHD15, ABHD3, ABHD4, ABHD6, ABI3, ABLIM1, ABR, ABTB2, ACBD4, ACCS, ACHE, ACKR3, ACKR4, ACSL3, ACSM3, ACTR6, ACVRL1, ADAM19, ADAM32, ADAMTS18, ADAMTS4, ADAMTS6, ADAP1, ADAR, ADAT1, ADAT3, ADCY4, ADGRE5, ADGRF5, ADGRG6, ADGRL1, ADM, ADM2, ADPRHL1, ADPRS, AFAP1L1, AFAP1L2, AFF3, AGFG2, AHNAK2, AHR, AIF1L, AIFM2, AK5, AKAP12, AKAP7, AKR1C1, AKR1C2, AKR1C3, ALCAM, ALDH3A2, ALPK3, ALS2CL, AMIGO1, AMIGO2, AMOTL2, AMY2B, ANGPT2, ANGPTL1, ANKFY1, ANKIB1, ANKRD1, ANKRD12, ANKRD28, ANKRD33B, ANO9, ANTXR2, AOC2, AOPEP, AP5Z1, APBA1, APBA3, APCDD1, APLF, APLN, APOBEC3D, APOBEC3F, APOBEC3G, APOL1, APOL2, APOL3, APOL6, AQP1, ARAP2, ARAP3, ARHGAP18, ARHGAP22, ARHGAP27, ARHGAP28, ARHGAP29, ARHGAP5, ARHGAP6, ARHGEF15, ARHGEF17, ARHGEF3, ARHGEF37, ARHGEF40, ARID4B, ARID5A, ARL10, ARL5B, ARL9, ARMCX1, ARRDC4, ARSJ, ART3, ART4, ASF1A, ATF3, ATF5, ATG16L2, ATP10A, ATP1B1, ATP8B1, ATXN7, AVIL, AXIN2, B3GNT2, B3GNT5, B4GALT1, B4GALT4, BAG3, BANP, BATF2, BATF3, BAZ1A, BBC3, BCL2A1, BCL2L11, BCL2L14, BCL3, BCL6, BCL6B, BCORL1, BCR, BDKRB2, BDNF, BHLHE40, BHLHE41, BIRC2, BIRC3, BIVM-ERCC5, BLTP3A, BLZF1, BMAL2, BMP2, BMP4, BPGM, BRF2, BST2, BTBD19, BTC, BTG3, BTN2A1, BTN2A2, BTN3A1, BTN3A2, BTN3A3, C11orf96, C14orf132, C17orf58, C1QTNF1, C1QTNF6, C1R, C1S, C1orf226, C21orf58, C21orf91, C2CD4A, C2CD4B, C2orf68, C3orf52, C5orf15, C6orf141, C6orf58, C7orf25, C9, CA13, CA8, CAB39, CABLES1, CABYR, CACFD1, CALCRL, CALD1, CALHM2, CALML4, CAMK1D, CAMKK1, CAND2, CAPN5, CARD10, CARD8, CARMIL1, CASP1, CASP7, CASZ1, CAV1, CAVIN3, CBLN3, CBR1, CBR3, CCDC186, CCDC190, CCDC194, CCDC62, CCDC82, CCDC85A, CCDC9, CCDC9B, CCL2, CCL20, CCL5, CCL7, CCL8, CCM2L, CCN1, CCN2, CCND1, CCNG2, CCNL1, CD164, CD274, CD34, CD38, CD40, CD44, CD47, CD68, CD69, CD74, CD83, CD93, CDC42EP1, CDCA7, CDCA7L, CDK6, CDKN1A, CDKN2B, CDON, CDV3, CEACAM1, CEACAM21, CEBPB, CEBPD, CEMIP, CENPI, CENPS-CORT, CEP126, CEP57L1, CERS1, CFAP70, CFAP91, CFB, CFLAR, CGAS, CGNL1, CHAC1, CHST1, CHST15, CHURC1-FNTB, CITED4, CLDN1, CLDN11, CLDN14, CLDN5, CLEC14A, CLEC1A, CLEC2D, CLIP2, CLMN, CMBL, CMIP, CMKLR1, CMPK2, CMTM3, CMTR1, CMYA5, CNDP2, CNKSR3, CNP, COL27A1, COL8A1, COMMD3-BMI1, COQ10B, CPEB2, CPEB4, CPPED1, CR1L, CREB1, CREB3, CREB5, CREBRF, CREG2, CREM, CRIM1, CRYBG1, CRYGS, CSAG3, CSF1, CSF2, CSF2RB, CSGALNACT1, CSRNP1, CSRP2, CTDSPL, CTHRC1, CTSO, CTSS, CX3CL1, CXADR, CXCL1, CXCL10, CXCL11, CXCL16, CXCL2, CXCL3, CXCL5, CXCL6, CXCL8, CXCL9, CXCR4, CXorf38, CYB5A, CYCS, CYLD, CYP1A1, CYP26B1, CYP2U1, CYTH1, DAAM1, DACH1, DAPK2, DAPK3, DBP, DCAF12L1, DCBLD2, DCP1A, DCP2, DCUN1D1, DDIAS, DDIT3, DDR1, DDX60, DDX60L, DEDD2, DENND2B, DENND2D, DENND3, DENND5A, DENND5B, DGCR6, DGCR8, DHRS3, DHX58, DIPK1B, DIPK2A, DIS3L, DIXDC1, DKK1, DKK2, DLC1, DLL1, DLL4, DNAH12, DNAH5, DNAH8, DNAI4, DNAJA1, DNAJB1, DNAJB4, DNAJB5, DNAJB9, DNAJC25, DNAJC3, DOC2B, DOCK10, DOHH, DPF3, DPYSL2, DRAM1, DSE, DSEL, DSP, DTNA, DTX3L, DTX4, DUSP10, DUSP16, DUSP23, DUSP4, DUSP5, DUSP8, E2F8, EBI3, EDA, EDN1, EDNRB, EEA1, EEF2K, EEIG1, EFCAB3, EFNA1, EFNA5, EFNB2, EGFL7, EGLN3, EGR1, EHD1, EHD3, EHD4, EID3, EIF2AK2, EIF2AK3, EIF3CL, ELAVL2, ELF1, ELK3, ELL2, ELMOD1, EMCN, EMP1, ENC1, ENTPD7, EPHA7, EPHB4, EPHX1, EPHX4, EPSTI1, ERAP1, ERAP2, ERN1, ERO1B, ESAM, ESCO2, ESM1, ETFRF1, ETS1, ETS2, ETV1, ETV3, ETV5, ETV7, EVA1A, EVI2B, EXT1, EXTL2, F2RL1, F2RL2, F3, FAM110D, FAM111A, FAM124B, FAM156B, FAM171A2, FAM174B, FAM186B, FAM222A, FAM43A, FAM47E, FAM78A, FAS, FAT4, FAXDC2, FBLIM1, FBN1, FBXO30, FBXO32, FBXO39, FBXO6, FBXW10, FBXW10B, FGD5, FGF16, FGF5, FHDC1, FILIP1, FILIP1L, FLG, FLI1, FMNL1, FMNL3, FMR1, FNBP1L, FNDC3B, FNIP1, FOS, FOSB, FOSL1, FOSL2, FOXC2, FOXF1, FOXP1, FRMD3, FRMD4A, FRMD6, FRS2, FRY, FSBP, FST, FSTL3, FSTL5, FTH1, FTL, FUT8, FYTTD1, FZD4, FZD6, FZD8, GABARAPL1, GABRE, GABRR2, GADD45B, GALNT15, GALNT3, GALNT4, GAREM1, GARIN1A, GAS2L1, GATA2, GATA6, GBA2, GBP1, GBP2, GBP3, GBP4, GBP5, GCA, GCH1, GCKR, GCLC, GCLM, GCNA, GCNT1, GCNT4, GDF15, GDF3, GDF6, GEM, GFOD1, GFPT1, GFPT2, GIMAP1, GIMAP1-GIMAP5, GIMAP2, GIMAP4, GIMAP5, GIMAP6, GIMAP7, GIMAP8, GIPC2, GJA4, GJA5, GLA, GLIPR1, GLRX, GMPR, GNA13, GNAI1, GNAZ, GNB4, GOLGA6L22, GOLT1B, GORAB, GP1BA, GPAT3, GPBP1, GPR146, GPR162, GPR176, GPR180, GPR37L1, GPR4, GPR68, GPR75, GPRIN3, GRAMD1B, GRAMD2B, GRAP, GRAPL, GRINA, GSAP, GSR, GTF2B, GTPBP1, GTPBP2, GUCY1A1, GXYLT2, H1-0, H2AC6, H3C14, H4C14, H6PD, HAPLN3, HBEGF, HDAC9, HDX, HECW2, HELB, HELZ2, HERC5, HERC6, HERPUD1, HES1, HES2, HES4, HGD, HIC1, HID1, HINT3, HIP1R, HIVEP1, HIVEP2, HKDC1, HLA-A, HLA-B, HLA-C, HLA-DOB, HLA-F, HMOX1, HOXA10, HOXA11, HOXA4, HOXA5, HOXA6, HOXA7, HPX, HRH1, HS6ST1, HSFX1, HSH2D, HSPA12B, HSPA13, HSPA1A, HSPA1B, HSPA5, HSPA8, HSPB8, HSPE1-MOB4, HSPH1, HTR1B, HTR1D, HTR2B, HTRA3, ICAM1, ICAM2, ICAM4, ICAM5, ICOSLG, ID1, ID2, IDO1, IER3, IER3IP1, IER5, IER5L, IFI16, IFI30, IFI35, IFI44, IFI44L, IFI6, IFIH1, IFIT1, IFIT2, IFIT3, IFIT5, IFITM1, IFNAR1, IFNAR2-IL10RB, IFNGR1, IFNGR2, IGF2, IKBKE, IL12A, IL15, IL15RA, IL18BP, IL18R1, IL18RAP, IL1A, IL1R1, IL32, IL33R, IL34, IL3RA, IL4I1, IL4R, IL6, IL6R, IL7R, INHBA, INKA1, INKA2, INO80D, INPP4B, INPP5D, INSYN2B, IPMK, IPPK, IQCJ-SCHIP1, IQCN, IRAK2, IRF1, IRF2, IRF2BP2, IRF2BPL, IRF7, IRF9, ISG15, ISG20, ITGA11, ITGA2, ITGAV, ITGB4, ITGB8, ITGBL1, ITPR2, ITPRID2, JADE2, JAG1, JAG2, JAK2, JAK3, JAM2, JMJD6, JUNB, KANK1, KANK2, KANSL1L, KBTBD2, KBTBD8, KCNC4, KCNMB1, KCNN2, KCNN3, KCNT2, KCTD12, KCTD15, KDM6B, KDM7A, KDR, KDSR, KIAA0040, KIAA1217, KIAA1549L, KIAA1671, KIAA1755, KIF13A, KIF4B, KIF7, KIT, KITLG, KLF13, KLF15, KLF2, KLF3, KLF4, KLF6, KLF7, KLHDC8B, KLHL15, KLHL21, KLHL24, KLHL28, KLHL3, KLHL4, KLRC1, KMT2A, KRABD2, KREMEN1, KRT18, KRT80, KSR2, KYNU, L3MBTL4, LACC1, LACTB, LAMB3, LAMB4, LAMC2, LAMP3, LAP3, LAT2, LCOR, LDB2, LDLRAD1, LDLRAP1, LFNG, LGALS9, LHFPL6, LHX6, LIF, LIFR, LIG4, LIMA1, LIMCH1, LIMD2, LIMS4, LIPG, LITAF, LMCD1, LMO7, LNPEP, LOC102723553, LOC102723996, LOC102724428, LOC389831, LONRF3, LPAR6, LPCAT4, LRFN4, LRFN5, LRIG3, LRP12, LRP5, LRP8, LRRC20, LRRC32, LRRC4, LRRC45, LRRC49, LRRC66, LRRC75A, LRRFIP2, LRRTM2, LSM5, LSMEM1, LST1, LTA, LTB, LXN, LY75-CD302, LYL1, LYN, LYPD1, LYPD6, LYSMD2, LYSMD3, LYVE1, MAB21L2, MACIR, MAFF, MAFG, MAGED4, MAGI1, MAK, MALL, MAML2, MAML3, MAMLD1, MAN1C1, MAP1A, MAP2K3, MAP2K6, MAP3K12, MAP3K2, MAP3K8, MARCHF4, MARCKS, MAST4, MASTL, MATCAP2, MB21D2, MBNL2, MBP, MCF2, MCL1, MCTP1, MDFI, MDGA1, MDM2, MECOM, MED13, MED26, MEDAG, MEIS1, MEOX1, MEOX2, MERTK, MEX3A, MFSD12, MFSD6, MGARP, MICAL2, MINDY1, MKNK2, MLKL, MMD, MMP10, MMP16, MMP28, MN1, MOB3C, MOV10, MRAP2, MRNIP, MS4A6A, MSANTD3, MSC, MSX1, MT2A, MTF1, MTHFR, MTMR10, MTMR7, MTSS1, MTSS2, MTUS1, MX1, MX2, MXD1, MXD3, MYCBP2, MYCL, MYCN, MYD88, MYEOV, MYH10, MYH15, MYO10, MYO7A, MYORG, MYRIP, MYZAP, N4BP1, N4BP2L1, NABP1, NALCN, NAMPT, NAP1L2, NATD1, NAV1, NAV2, NAV3, NBN, NBPF19, NBPF26, NCEH1, NCOA3, NCOA7, NEB, NECTIN1, NEDD9, NEK3, NEK6, NEURL3, NEXN, NFATC2, NFE2L3, NFIA, NFIB, NFIX, NFKB1, NFKB2, NFKBIA, NFKBIB, NFKBID, NFKBIE, NFKBIZ, NHSL2, NHSL3, NIBAN1, NINJ1, NKX3-1, NLRC3, NLRC5, NMI, NMNAT2, NNMT, NOCT, NOD2, NOL4L, NOS1AP, NOS3, NOTCH2, NOVA2, NPAS2, NPIPA3, NPIPA9, NPTX1, NQO1, NR0B1, NR2F1, NR2F2, NR2F6, NR4A3, NRARP, NREP, NRIP1, NRP1, NRP2, NRROS, NT5C3A, NTN1, NTN4, NTNG2, NTSR1, NUAK1, NUAK2, NUB1, NUDT4, NUDT4B, NUFIP2, NUMBL, NUP62, NUTM2B, NXF1, NXPH3, NYAP1, NYNRIN, OAS1, OAS2, OAS3, OASL, OBSL1, OGFR, OGFRL1, OLFM2, OLR1, OPRL1, OPTN, OR11A1, ORAI3, OSBP2, OSBPL10, OSER1, OSGIN1, OSGIN2, OTUD3, OTUD4, P2RX4, P2RX7, P3H2, PABIR3, PALD1, PALM2AKAP2, PALMD, PANX1, PANX2, PAPLN, PAQR4, PARP10, PARP12, PARP14, PARP8, PARP9, PATL1, PATZ1, PBX1, PCDH10, PCDH12, PCDH17, PCDH19, PCDH9, PCGF5, PCSK1, PDCD1LG2, PDE1C, PDE5A, PDE7B, PDGFB, PDGFRA, PDGFRL, PDK2, PDK4, PDP1, PDZD2, PEAR1, PEDS1-UBE2V1, PEG10, PELI2, PERP, PFKFB3, PGAP4, PGF, PGPEP1, PHF11, PHLDA2, PHLDB2, PI4K2B, PIK3AP1, PIK3C2B, PIK3CG, PIK3IP1, PIM1, PIP4K2C, PKD1L1, PLA1A, PLA2G4A, PLA2G4C, PLAT, PLAU, PLCB4, PLCD3, PLD1, PLEC, PLEKHA1, PLEKHA4, PLEKHA6, PLEKHO2, PLK2, PLLP, PLPP3, PLSCR1, PLXDC2, PLXNA4, PMAIP1, PML, PNMA2, PNPT1, PNRC1, POC1B-GALNT4, POGK, POU2F2, PPAN-P2RY11, PPL, PPM1K, PPP1R15A, PPP1R15B, PPP1R16B, PPP1R35, PPP1R3C, PPP1R3E, PPP2R5A, PPTC7, PRAG1, PRDM8, PRICKLE1, PRICKLE3, PRICKLE4, PRKAA2, PRKCH, PROB1, PRRG4, PRRX1, PRXL2A, PSEN2, PSMB10, PSMB8, PSMB9, PSME2, PSTPIP2, PTAFR, PTCH1, PTGFR, PTGR1, PTGS2, PTP4A1, PTPRK, PTX3, RAB12, RAB3D, RAB43, RANGAP1, RAP1B, RAP1GAP2, RAP2C, RAPGEF4, RAPGEF5, RARG, RASA4B, RASD1, RASGEF1B, RASGRP3, RASSF9, RBAK, RBBP6, RBCK1, RBM43, RBMS3, RBMXL1, RC3H1, RCAN1, RCSD1, RELA, RELB, RELL1, RELN, RET, RFFL, RFX5, RGCC, RGL1, RGPD1, RGPD2, RGPD5, RGPD6, RGS14, RGS20, RGS3, RGS4, RGS7BP, RHBDF2, RHBDL2, RHOB, RHOBTB1, RHOBTB2, RHOF, RIGI, RIMS1, RIN1, RIN2, RIPK2, RIT1, RND1, RND3, RNF11, RNF114, RNF122, RNF125, RNF144A, RNF144B, RNF145, RNF152, RNF19B, RNF213, RNF24, RO60, ROBO1, ROBO4, RPP25, RRAD, RRAGD, RSAD2, RSPH4A, RSPO3, RTL10, RTL5, RTP4, RUNX1, RUNX1T1, RUNX3, S100A3, S1PR1, S1PR2, SALL2, SAMD12, SAMD14, SAMD4A, SAMD9, SAMD9L, SAMHD1, SASH1, SAT1, SATB1, SAV1, SBNO2, SCLT1, SCN11A, SCN5A, SCN8A, SCO2, SDC1, SDC4, SDCBP, SEC14L1, SEC24A, SECTM1, SELE, SELENOI, SELENOM, SELPLG, SEMA3A, SEMA3C, SEMA3D, SEMA3G, SEMA6B, SEMA6C, SERF1A, SERPINB2, SERPINB8, SERPINB9, SERPINE1, SERTAD1, SERTAD4, SESN2, SESN3, SGCD, SGK1, SGPP2, SGSM1, SGTB, SH3BGRL2, SH3TC2, SHANK3, SHB, SHC3, SHE, SHFL, SHISA3, SHISAL1, SHROOM3, SIDT1, SIK2, SIRAL2, SLC12A2, SLC12A7, SLC15A3, SLC16A12, SLC16A9, SLC1A1, SLC20A1, SLC24A1, SLC25A28, SLC25A32, SLC25A34, SLC25A37, SLC2A3, SLC2A6, SLC30A1, SLC30A7, SLC31A2, SLC33A1, SLC35G2, SLC37A1, SLC39A6, SLC41A2, SLC43A1, SLC45A3, SLC46A1, SLC46A3, SLC5A3, SLC6A13, SLC7A11, SLC7A2, SLC7A5, SLC7A8, SLC8A3, SLCO5A1, SLFN11, SLFN12, SLFN5, SLIT2, SLX1A, SMAD3, SMAD6, SMAD9, SMCO2, SMCO3, SMIM11, SMIM14, SMIM3, SMURF1, SMURF2, SNN, SNORC, SNRK, SNX30, SORBS2, SOWAHC, SOX12, SOX13, SOX18, SOX4, SOX7, SP100, SP110, SP140L, SP6, SPAAR, SPATA13, SPC24, SPDYA, SPECC1, SPHK1, SPMIP6, SPNS2, SPOCD1, SPPL2A, SPTY2D1, SQOR, SQSTM1, SRGAP1, SRRM3, SRXN1, SSH1, SSTR2, ST3GAL1, ST3GAL5, ST6GAL1, ST8SIA4, STAP2, STARD10, STARD4, STARD5, STAT1, STAT2, STAT5A, STAT6, STC2, STON1, STON1-GTF2A1L, STX11, STX17, STXBP3, SUCO, SULF1, SULT1A3, SULT1A4, SULT1B1, SULT1E1, SYNE3, SYNGR3, SYNJ2, SYNPO, SYNPO2, SYTL3, TAB2, TAF13, TAF4B, TANK, TAP1, TAP2, TAPBP, TBC1D22B, TBKBP1, TBR1, TBX1, TCF7, TCHH, TCIM, TDRD7, TEAD3, TENT5A, TENT5C, TFAP4, TFE3, TFEB, TFEC, TG, TGFB2, TGFBR2, TGIF2, TGIF2-RAB5IF, TGM2, THAP5, THBD, THEM6, THEMIS2, THRA, THSD1, TICAM1, TICAM2, TIFA, TINF2, TIPE3, TLE1, TLE4, TLR1, TLR2, TLR3, TLR7, TM4SF18, TMC7, TMCC2, TMCC3, TMED7, TMED7-TICAM2, TMEFF1, TMEM106A, TMEM120A, TMEM140, TMEM170A, TMEM200A, TMEM217, TMEM223, TMEM263, TMEM273, TMEM35A, TMEM37, TMEM52B, TMEM63B, TMEM87B, TMOD1, TMT1A, TNC, TNF, TNFAIP1, TNFAIP2, TNFAIP3, TNFAIP6, TNFAIP8, TNFRSF10B, TNFRSF10D, TNFRSF11B, TNFRSF14, TNFRSF4, TNFRSF9, TNFSF10, TNFSF12-TNFSF13, TNFSF13B, TNFSF15, TNFSF18, TNFSF4, TNFSF9, TNIK, TNIP1, TNIP2, TNIP3, TNPO1, TNS1, TNS2, TNS3, TOB1, TOX2, TP63, TPM1, TPTEP2-CSNK1E, TRAF1, TRAF3, TRAF5, TRAFD1, TRAM2, TRANK1, TRERF1, TREX1, TRIB1, TRIL, TRIM14, TRIM16, TRIM21, TRIM22, TRIM25, TRIM26, TRIM34, TRIM36, TRIM38, TRIM39-RPP21, TRIM56, TRIM69, TSC22D3, TSHZ1, TSHZ3, TSPAN12, TSPAN14, TSPAN18, TSPAN5, TSPYL2, TTC39A, TTC39B, TTLL6, TTN, TUBA4A, TUBB2A, TUBB2B, TVP23B, TWIST2, TXNIP, TXNRD1, TYK2, TYMP, UAP1L1, UBC, UBD, UBE2D1, UBE2L6, UBE2Z, UBL4A, UFM1, UGCG, UGDH, UNC93B1, USHBP1, USP18, USP42, UST, UVRAG, VASH1, VASN, VAV3, VCAM1, VCPIP1, VEGFC, VEGFD, VIP, VMP1, VPS13C, VPS37C, VWA3A, VXN, WARS1, WASHC4, WDFY1, WDFY4, WDR48, WFS1, WNT2B, WNT9A, WSCD1, WWC1, XAF1, XBP1, XIAP, XRCC3, XRN1, YJEFN3, YOD1, YPEL2, YPEL3, YPEL5, ZBTB10, ZBTB18, ZBTB2, ZBTB20, ZBTB21, ZBTB41, ZBTB42, ZBTB7B, ZC3H12A, ZC3H12C, ZC3H7B, ZC3HAV1, ZCCHC24, ZEB2, ZFAND2A, ZFHX2, ZFP36, ZFP36L1, ZFPM2, ZFYVE26, ZHX2, ZMIZ1, ZMYM3, ZMYND15, ZMYND8, ZNF107, ZNF140, ZNF177, ZNF20, ZNF222, ZNF229, ZNF248, ZNF264, ZNF267, ZNF30, ZNF385D, ZNF395, ZNF432, ZNF467, ZNF521, ZNF596, ZNF608, ZNF618, ZNF654, ZNF697, ZNF709, ZNF71, ZNF792, ZNF92, ZNFX1, ZSCAN31, ZSWIM4

Column: 41419_2020_2483_MOESM12_ESM.xlsx-Table_S1-Unnamed_1
Caption: caused a dramatic change in gene expression in HUVEC (Figs. 2a, S2A, Supplementary Table **S1**)  Table S1
Genes (1662): A4GALT, ABCA5, ABCB6, ABCB9, ABCC2, ABCF1, ABCG1, ABHD15, ABHD3, ABHD4, ABHD6, ABI3, ABLIM1, ABR, ABTB2, ACBD4, ACCS, ACHE, ACKR3, ACKR4, ACSL3, ACSM3, ACTR6, ACVRL1, ADAM19, ADAM32, ADAMTS18, ADAMTS4, ADAMTS6, ADAP1, ADAR, ADAT1, ADAT3, ADCY4, ADGRE5, ADGRF5, ADGRG6, ADGRL1, ADM, ADM2, ADPRHL1, ADPRS, AFAP1L1, AFAP1L2, AFF3, AGFG2, AHNAK2, AHR, AIF1L, AIFM2, AK5, AKAP12, AKAP7, AKR1C1, AKR1C2, AKR1C3, ALCAM, ALDH3A2, ALPK3, ALS2CL, AMIGO1, AMIGO2, AMOTL2, AMY2B, ANGPT2, ANGPTL1, ANKFY1, ANKIB1, ANKRD1, ANKRD12, ANKRD28, ANKRD33B, ANO9, ANTXR2, AOC2, AOPEP, AP5Z1, APBA1, APBA3, APCDD1, APLF, APLN, APOBEC3D, APOBEC3F, APOBEC3G, APOL1, APOL2, APOL3, APOL6, AQP1, ARAP2, ARAP3, ARHGAP18, ARHGAP22, ARHGAP27, ARHGAP28, ARHGAP29, ARHGAP5, ARHGAP6, ARHGEF15, ARHGEF17, ARHGEF3, ARHGEF37, ARHGEF40, ARID4B, ARID5A, ARL10, ARL5B, ARL9, ARMCX1, ARRDC4, ARSJ, ART3, ART4, ASF1A, ATF3, ATF5, ATG16L2, ATP10A, ATP1B1, ATP8B1, ATXN7, AVIL, AXIN2, B3GNT2, B3GNT5, B4GALT1, B4GALT4, BAG3, BANP, BATF2, BATF3, BAZ1A, BBC3, BCL2A1, BCL2L11, BCL2L14, BCL3, BCL6, BCL6B, BCORL1, BCR, BDKRB2, BDNF, BHLHE40, BHLHE41, BIRC2, BIRC3, BIVM-ERCC5, BLTP3A, BLZF1, BMAL2, BMP2, BMP4, BPGM, BRF2, BST2, BTBD19, BTC, BTG3, BTN2A1, BTN2A2, BTN3A1, BTN3A2, BTN3A3, C11orf96, C14orf132, C17orf58, C1QTNF1, C1QTNF6, C1R, C1S, C1orf226, C21orf58, C21orf91, C2CD4A, C2CD4B, C2orf68, C3orf52, C5orf15, C6orf141, C6orf58, C7orf25, C9, CA13, CA8, CAB39, CABLES1, CABYR, CACFD1, CALCRL, CALD1, CALHM2, CALML4, CAMK1D, CAMKK1, CAND2, CAPN5, CARD10, CARD8, CARMIL1, CASP1, CASP7, CASZ1, CAV1, CAVIN3, CBLN3, CBR1, CBR3, CCDC186, CCDC190, CCDC194, CCDC62, CCDC82, CCDC85A, CCDC9, CCDC9B, CCL2, CCL20, CCL5, CCL7, CCL8, CCM2L, CCN1, CCN2, CCND1, CCNG2, CCNL1, CD164, CD274, CD34, CD38, CD40, CD44, CD47, CD68, CD69, CD74, CD83, CD93, CDC42EP1, CDCA7, CDCA7L, CDK6, CDKN1A, CDKN2B, CDON, CDV3, CEACAM1, CEACAM21, CEBPB, CEBPD, CEMIP, CENPI, CENPS-CORT, CEP126, CEP57L1, CERS1, CFAP70, CFAP91, CFB, CFLAR, CGAS, CGNL1, CHAC1, CHST1, CHST15, CHURC1-FNTB, CITED4, CLDN1, CLDN11, CLDN14, CLDN5, CLEC14A, CLEC1A, CLEC2D, CLIP2, CLMN, CMBL, CMIP, CMKLR1, CMPK2, CMTM3, CMTR1, CMYA5, CNDP2, CNKSR3, CNP, COL27A1, COL8A1, COMMD3-BMI1, COQ10B, CPEB2, CPEB4, CPPED1, CR1L, CREB1, CREB3, CREB5, CREBRF, CREG2, CREM, CRIM1, CRYBG1, CRYGS, CSAG3, CSF1, CSF2, CSF2RB, CSGALNACT1, CSRNP1, CSRP2, CTDSPL, CTHRC1, CTSO, CTSS, CX3CL1, CXADR, CXCL1, CXCL10, CXCL11, CXCL16, CXCL2, CXCL3, CXCL5, CXCL6, CXCL8, CXCL9, CXCR4, CXorf38, CYB5A, CYCS, CYLD, CYP1A1, CYP26B1, CYP2U1, CYTH1, DAAM1, DACH1, DAPK2, DAPK3, DBP, DCAF12L1, DCBLD2, DCP1A, DCP2, DCUN1D1, DDIAS, DDIT3, DDR1, DDX60, DDX60L, DEDD2, DENND2B, DENND2D, DENND3, DENND5A, DENND5B, DGCR8, DHFR, DHRS3, DHX58, DIPK1B, DIPK2A, DIS3L, DIXDC1, DKK1, DKK2, DLC1, DLL1, DLL4, DNAH12, DNAH5, DNAH8, DNAI4, DNAJA1, DNAJB1, DNAJB4, DNAJB5, DNAJB9, DNAJC25, DNAJC3, DOC2B, DOCK10, DOHH, DPF3, DPYSL2, DRAM1, DSE, DSEL, DSP, DTNA, DTX3L, DTX4, DUSP10, DUSP16, DUSP23, DUSP4, DUSP5, DUSP8, E2F8, EBI3, EDA, EDN1, EDNRB, EEA1, EEF2K, EEIG1, EFCAB3, EFNA1, EFNA5, EFNB2, EGFL7, EGLN3, EGR1, EHD1, EHD3, EHD4, EID3, EIF2AK2, EIF2AK3, EIF3CL, ELAVL2, ELF1, ELK3, ELL2, ELMOD1, EMCN, EMP1, ENC1, ENTPD7, EPHA7, EPHB4, EPHX1, EPHX4, EPSTI1, ERAP1, ERAP2, ERN1, ERO1B, ESAM, ESCO2, ESM1, ETFRF1, ETS1, ETS2, ETV1, ETV3, ETV5, ETV7, EVA1A, EVI2B, EXT1, EXTL2, F2RL1, F2RL2, F3, F8A1, FAM110D, FAM111A, FAM124B, FAM156B, FAM171A2, FAM174B, FAM186B, FAM222A, FAM43A, FAM47E, FAM78A, FAS, FAT4, FAXDC2, FBLIM1, FBN1, FBXO30, FBXO32, FBXO39, FBXO6, FBXW10, FBXW10B, FGD5, FGF16, FGF5, FHDC1, FILIP1, FILIP1L, FLG, FLI1, FMNL1, FMNL3, FMR1, FNBP1L, FNDC3B, FNIP1, FOS, FOSB, FOSL1, FOSL2, FOXC2, FOXF1, FOXP1, FRMD3, FRMD4A, FRMD6, FRS2, FRY, FSBP, FST, FSTL3, FSTL5, FTH1, FTL, FUT8, FYTTD1, FZD4, FZD6, FZD8, GABARAPL1, GABRE, GABRR2, GADD45B, GALNT15, GALNT3, GALNT4, GAREM1, GARIN1A, GAS2L1, GATA2, GATA6, GBA2, GBP1, GBP2, GBP3, GBP4, GBP5, GCA, GCH1, GCKR, GCLC, GCLM, GCNA, GCNT1, GCNT4, GDF15, GDF3, GDF6, GEM, GFOD1, GFPT1, GFPT2, GIMAP1, GIMAP1-GIMAP5, GIMAP2, GIMAP4, GIMAP5, GIMAP6, GIMAP7, GIMAP8, GIPC2, GJA4, GJA5, GLA, GLIPR1, GLRX, GMPR, GNA13, GNAI1, GNAZ, GNB4, GOLGA6L22, GOLT1B, GORAB, GP1BA, GPAT3, GPBP1, GPR146, GPR162, GPR176, GPR180, GPR37L1, GPR4, GPR68, GPR75, GPR75-ASB3, GPRIN3, GRAMD1B, GRAMD2B, GRAP, GRAPL, GRINA, GSAP, GSR, GTF2B, GTPBP1, GTPBP2, GUCY1A1, GXYLT2, H1-0, H2AC18, H2AC19, H2AC6, H3C14, H4C14, H6PD, HAPLN3, HBEGF, HDAC9, HDX, HECW2, HELB, HELZ2, HERC5, HERC6, HERPUD1, HES1, HES2, HES4, HGD, HIC1, HID1, HINT3, HIP1R, HIVEP1, HIVEP2, HKDC1, HLA-A, HLA-B, HLA-C, HLA-DOB, HLA-F, HMOX1, HOXA10, HOXA11, HOXA4, HOXA5, HOXA6, HOXA7, HPX, HRH1, HS6ST1, HSFX1, HSH2D, HSPA12B, HSPA13, HSPA1A, HSPA1B, HSPA5, HSPA8, HSPB8, HSPE1-MOB4, HSPH1, HTR1B, HTR1D, HTR2B, HTRA3, ICAM1, ICAM2, ICAM4, ICAM5, ICOSLG, ID1, ID2, IDO1, IER3, IER3IP1, IER5, IER5L, IFI16, IFI30, IFI35, IFI44, IFI44L, IFI6, IFIH1, IFIT1, IFIT2, IFIT3, IFIT5, IFITM1, IFNAR1, IFNGR1, IFNGR2, IGF2, IKBKE, IL12A, IL15, IL15RA, IL18BP, IL18R1, IL18RAP, IL1A, IL1R1, IL32, IL33R, IL34, IL3RA, IL4I1, IL4R, IL6, IL6R, IL7R, INHBA, INKA1, INKA2, INO80D, INPP4B, INPP5D, INSYN2B, IPMK, IPPK, IQCJ-SCHIP1, IQCN, IRAK2, IRF1, IRF2, IRF2BP2, IRF2BPL, IRF7, IRF9, ISG15, ISG20, ITGA11, ITGA2, ITGAV, ITGB4, ITGB8, ITGBL1, ITPR2, ITPRID2, JADE2, JAG1, JAG2, JAK2, JAK3, JAM2, JMJD6, JUNB, KANK1, KANK2, KANSL1L, KBTBD2, KBTBD8, KCNC4, KCNMB1, KCNN2, KCNN3, KCNT2, KCTD12, KCTD15, KDM6B, KDM7A, KDR, KDSR, KIAA0040, KIAA1217, KIAA1549L, KIAA1671, KIAA1755, KIF13A, KIF4B, KIF7, KIT, KITLG, KLF13, KLF15, KLF2, KLF3, KLF4, KLF6, KLF7, KLHDC8B, KLHL15, KLHL21, KLHL24, KLHL28, KLHL3, KLHL4, KLRC1, KMT2A, KRABD2, KREMEN1, KRT18, KRT80, KSR2, KYNU, L3MBTL4, LACC1, LACTB, LAMB3, LAMB4, LAMC2, LAMP3, LAP3, LAT2, LCOR, LDB2, LDLRAD1, LDLRAP1, LFNG, LGALS9, LHFPL6, LHX6, LIF, LIFR, LIG4, LIMA1, LIMCH1, LIMD2, LIMS4, LIPG, LITAF, LMCD1, LMO7, LNPEP, LONRF3, LPAR6, LPCAT4, LRFN4, LRFN5, LRIG3, LRP12, LRP5, LRP8, LRRC20, LRRC32, LRRC4, LRRC45, LRRC49, LRRC66, LRRC75A, LRRFIP2, LRRTM2, LSM5, LSMEM1, LST1, LTA, LTB, LXN, LY75-CD302, LYL1, LYN, LYPD1, LYPD6, LYSMD2, LYSMD3, LYVE1, MAB21L2, MACIR, MAFF, MAFG, MAGED4, MAGI1, MAK, MALL, MAML2, MAML3, MAMLD1, MAN1C1, MAP1A, MAP2K3, MAP2K6, MAP3K12, MAP3K2, MAP3K8, MARCKS, MAST4, MASTL, MATCAP2, MB21D2, MBNL2, MBP, MCF2, MCL1, MCTP1, MDFI, MDGA1, MDM2, MECOM, MED13, MED26, MEDAG, MEIS1, MEOX1, MEOX2, MERTK, MEX3A, MFSD12, MFSD6, MGARP, MICAL2, MICOS10-NBL1, MINDY1, MKNK2, MLKL, MMD, MMP10, MMP16, MMP28, MN1, MOB3C, MOV10, MRAP2, MRNIP, MS4A6A, MSANTD3, MSC, MSX1, MT-ATP8, MT-CO1, MT-ND2, MT2A, MTF1, MTHFR, MTMR10, MTMR7, MTSS1, MTSS2, MTUS1, MX1, MX2, MXD1, MXD3, MYCBP2, MYCL, MYCN, MYD88, MYEOV, MYH10, MYH15, MYO10, MYO7A, MYORG, MYRIP, MYZAP, N4BP1, N4BP2L1, NABP1, NALCN, NAMPT, NAP1L2, NATD1, NAV1, NAV2, NAV3, NBN, NBPF19, NBPF26, NCEH1, NCOA3, NCOA7, NEB, NECTIN1, NEDD9, NEK3, NEK6, NEURL3, NEXN, NFATC2, NFE2L3, NFIA, NFIB, NFIX, NFKB1, NFKB2, NFKBIA, NFKBIB, NFKBID, NFKBIE, NFKBIZ, NHSL2, NHSL3, NIBAN1, NINJ1, NKX3-1, NLRC3, NLRC5, NMI, NMNAT2, NNMT, NOCT, NOD2, NOL4L, NOS1AP, NOS3, NOTCH2, NOVA2, NPAS2, NPIPA3, NPTX1, NQO1, NR0B1, NR2F1, NR2F2, NR2F6, NR4A3, NRARP, NREP, NRIP1, NRP1, NRP2, NRROS, NT5C3A, NTN1, NTN4, NTNG2, NTSR1, NUAK1, NUAK2, NUB1, NUDT4, NUDT4B, NUFIP2, NUMBL, NUP62, NUTM2B, NXF1, NXPH3, NYAP1, NYNRIN, OAS1, OAS2, OAS3, OASL, OBSL1, OGFR, OGFRL1, OLFM2, OLR1, OPRL1, OPTN, OR11A1, ORAI3, OSBP2, OSBPL10, OSER1, OSGIN1, OSGIN2, OTUD3, OTUD4, P2RX4, P2RX7, P3H2, PABIR3, PALD1, PALM2AKAP2, PALMD, PANX1, PANX2, PAPLN, PAQR4, PARP10, PARP12, PARP14, PARP8, PARP9, PATL1, PATZ1, PBX1, PCDH10, PCDH12, PCDH17, PCDH19, PCDH9, PCGF5, PCSK1, PDCD1LG2, PDE1C, PDE5A, PDE7B, PDGFB, PDGFRA, PDGFRL, PDK2, PDK4, PDP1, PDZD2, PEAR1, PEDS1-UBE2V1, PEG10, PELI2, PERP, PFKFB3, PGAP4, PGF, PGPEP1, PHF11, PHLDA2, PHLDB2, PI4K2B, PIK3AP1, PIK3C2B, PIK3CG, PIK3IP1, PIM1, PIP4K2C, PKD1L1, PLA1A, PLA2G4A, PLA2G4C, PLAT, PLAU, PLCB4, PLCD3, PLD1, PLEC, PLEKHA1, PLEKHA4, PLEKHA6, PLEKHO2, PLK2, PLLP, PLPP3, PLSCR1, PLXDC2, PLXNA4, PMAIP1, PML, PNMA2, PNPT1, PNRC1, POC1B-GALNT4, POGK, POU2F2, PPAN-P2RY11, PPL, PPM1K, PPP1R15A, PPP1R15B, PPP1R16B, PPP1R35, PPP1R3C, PPP1R3E, PPP2R5A, PPTC7, PRAG1, PRDM8, PRICKLE1, PRICKLE3, PRICKLE4, PRKAA2, PRKCH, PROB1, PRRG4, PRRX1, PRXL2A, PSEN2, PSMB10, PSMB8, PSMB9, PSME2, PSTPIP2, PTAFR, PTCH1, PTGFR, PTGR1, PTGS2, PTP4A1, PTPRK, PTX3, RAB12, RAB3D, RAB43, RANGAP1, RAP1B, RAP1GAP2, RAP2C, RAPGEF4, RAPGEF5, RARG, RASA4B, RASD1, RASGEF1B, RASGRP3, RASSF9, RBAK, RBBP6, RBCK1, RBM43, RBMS3, RBMXL1, RC3H1, RCAN1, RCSD1, RELA, RELB, RELL1, RELN, RET, RFFL, RFLNA, RFX5, RGCC, RGL1, RGPD1, RGPD2, RGPD5, RGPD6, RGS14, RGS20, RGS3, RGS4, RGS7BP, RHBDF2, RHBDL2, RHOB, RHOBTB1, RHOBTB2, RHOF, RIGI, RIMS1, RIN1, RIN2, RIPK2, RIT1, RND1, RND3, RNF11, RNF114, RNF122, RNF125, RNF144A, RNF144B, RNF145, RNF152, RNF19B, RNF213, RNF24, RO60, ROBO1, ROBO4, RPP25, RRAD, RRAGD, RSAD2, RSPH4A, RSPO3, RTL10, RTL5, RTP4, RUNX1, RUNX1T1, RUNX3, S100A3, S1PR1, S1PR2, SALL2, SAMD12, SAMD14, SAMD4A, SAMD9, SAMD9L, SAMHD1, SASH1, SAT1, SATB1, SAV1, SBNO2, SCLT1, SCN11A, SCN5A, SCN8A, SCO2, SDC1, SDC4, SDCBP, SEC14L1, SEC24A, SECTM1, SELE, SELENOI, SELENOM, SELPLG, SEMA3A, SEMA3C, SEMA3D, SEMA3G, SEMA6B, SEMA6C, SERF1A, SERPINB2, SERPINB8, SERPINB9, SERPINE1, SERTAD1, SERTAD4, SESN2, SESN3, SGCD, SGK1, SGPP2, SGSM1, SGTB, SH3BGRL2, SH3TC2, SHANK3, SHB, SHC3, SHE, SHFL, SHISA3, SHISAL1, SHROOM3, SIDT1, SIK2, SIRAL2, SLC12A2, SLC12A7, SLC15A3, SLC16A12, SLC16A9, SLC1A1, SLC20A1, SLC24A1, SLC25A28, SLC25A32, SLC25A34, SLC25A37, SLC2A3, SLC2A6, SLC30A1, SLC30A7, SLC31A2, SLC33A1, SLC35G2, SLC37A1, SLC39A6, SLC41A2, SLC43A1, SLC45A3, SLC46A1, SLC46A3, SLC5A3, SLC6A13, SLC7A11, SLC7A2, SLC7A5, SLC7A8, SLC8A3, SLCO5A1, SLFN11, SLFN12, SLFN5, SLIT2, SLX1A, SMAD3, SMAD6, SMAD9, SMCO2, SMCO3, SMIM11, SMIM14, SMIM3, SMURF1, SMURF2, SNN, SNORC, SNRK, SNX30, SOD2, SORBS2, SOWAHC, SOX12, SOX13, SOX18, SOX4, SOX7, SP100, SP110, SP140L, SP6, SPAAR, SPATA13, SPC24, SPDYA, SPECC1, SPHK1, SPMIP6, SPNS2, SPOCD1, SPPL2A, SPTY2D1, SQOR, SQSTM1, SRGAP1, SRRM3, SRXN1, SSH1, SSTR2, ST3GAL1, ST3GAL5, ST6GAL1, ST8SIA4, STAP2, STARD10, STARD4, STARD5, STAT1, STAT2, STAT5A, STAT6, STC2, STON1, STON1-GTF2A1L, STX11, STX17, STXBP3, SUCO, SULF1, SULT1A3, SULT1A4, SULT1B1, SULT1E1, SYNE3, SYNGR3, SYNJ2, SYNPO, SYNPO2, SYTL3, TAB2, TAF13, TAF4B, TANK, TAP1, TAP2, TAPBP, TBC1D22B, TBKBP1, TBR1, TBX1, TCF7, TCHH, TCIM, TDRD7, TEAD3, TENT5A, TENT5C, TFAP4, TFE3, TFEB, TFEC, TG, TGFB2, TGFBR2, TGIF2, TGIF2-RAB5IF, TGM2, THAP5, THBD, THEM6, THEMIS2, THRA, THSD1, TICAM1, TICAM2, TIFA, TINF2, TIPE3, TLE1, TLE4, TLR1, TLR2, TLR3, TLR7, TM4SF18, TMC7, TMCC2, TMCC3, TMED7, TMED7-TICAM2, TMEFF1, TMEM106A, TMEM120A, TMEM140, TMEM170A, TMEM200A, TMEM217, TMEM223, TMEM263, TMEM273, TMEM35A, TMEM37, TMEM52B, TMEM63B, TMEM87B, TMOD1, TMT1A, TNC, TNF, TNFAIP1, TNFAIP2, TNFAIP3, TNFAIP6, TNFAIP8, TNFRSF10B, TNFRSF10D, TNFRSF11B, TNFRSF14, TNFRSF4, TNFRSF9, TNFSF10, TNFSF12-TNFSF13, TNFSF13B, TNFSF15, TNFSF18, TNFSF4, TNFSF9, TNIK, TNIP1, TNIP2, TNIP3, TNPO1, TNS1, TNS2, TNS3, TOB1, TOX2, TP63, TPM1, TRAF1, TRAF3, TRAF5, TRAFD1, TRAM2, TRANK1, TRERF1, TREX1, TRIB1, TRIL, TRIM14, TRIM16, TRIM21, TRIM22, TRIM25, TRIM26, TRIM34, TRIM36, TRIM38, TRIM39-RPP21, TRIM56, TRIM69, TSC22D3, TSHZ1, TSHZ3, TSPAN12, TSPAN14, TSPAN18, TSPAN5, TSPYL2, TTC39A, TTC39B, TTLL6, TTN, TUBA4A, TUBB2A, TUBB2B, TVP23B, TWIST2, TXNIP, TXNRD1, TYK2, TYMP, UAP1L1, UBC, UBD, UBE2D1, UBE2L6, UBE2Z, UBL4A, UFM1, UGCG, UGDH, UNC93B1, USHBP1, USP18, USP42, UST, UVRAG, VASH1, VASN, VAV3, VCAM1, VCPIP1, VEGFC, VEGFD, VIP, VMP1, VPS13C, VPS37C, VWA3A, VXN, WARS1, WASHC4, WDFY1, WDFY4, WDR48, WFS1, WNT2B, WNT9A, WSCD1, WWC1, XAF1, XBP1, XIAP, XRCC3, XRN1, YJEFN3, YOD1, YPEL2, YPEL3, YPEL5, ZBTB10, ZBTB18, ZBTB2, ZBTB20, ZBTB21, ZBTB41, ZBTB42, ZBTB7B, ZC3H12A, ZC3H12C, ZC3H7B, ZC3HAV1, ZCCHC24, ZEB2, ZFAND2A, ZFHX2, ZFP36, ZFP36L1, ZFPM2, ZFYVE26, ZHX2, ZMIZ1, ZMYM3, ZMYND15, ZMYND8, ZNF107, ZNF140, ZNF177, ZNF20, ZNF222, ZNF229, ZNF248, ZNF264, ZNF267, ZNF30, ZNF385D, ZNF395, ZNF432, ZNF467, ZNF521, ZNF596, ZNF608, ZNF618, ZNF654, ZNF697, ZNF709, ZNF71, ZNF792, ZNF92, ZNFX1, ZSCAN31, ZSWIM4
